Paper: PMC2975607
Source: Rummagene, which extracts columns of genes from supplementary tables. Genes are given as human symbols even where the study used another organism, and not in the table's order.

Column: v1.xml-Table_1-Ligands
Genes (6): HBEGF NRG1 NRG4 NRG3 EGF NRG2

Column: v1.xml-Table_2-Ligands
Genes (11): GDF5 BMP4 BMP7 AMH GDF9 GDF11 BMP6 NODAL MSTN GDF6 BMP2
